Paper: PMC4915981
Source: Rummagene, which extracts columns of genes from supplementary tables. Genes are given as human symbols even where the study used another organism, and not in the table's order.

Column: nihms774426.pdf-0-Protein; nihms774426.nxml--Protein
Caption: family, had the highest difference in binding ratio (∼8-fold) between WT- vs. mIProx-expressing cells (**Table 1**)  List of cytosolic proteins identified through SILAC analyses. Jurkat T cells transfected with WT or mIProx were metabolically labeled and analyzed using mass spectrometry following stimulation with anti-CD3 plus anti-ICOS, and anti-ICOS IP. Shown are proteins with >4 identifying peptides with significant difference (P < 0.05) and > 1.5 fold-change between WT and mIProxTBK1MYCBP2BAG6NAA10GAKSLP76Erlin2GSTZ1KLC1
Genes (8): TBK1, GSTZ1, BAG6, KLC1, MYCBP2, GAK, LCP2, NAA10
